Paper: PMC7433659
Source: Rummagene, which extracts columns of genes from supplementary tables. Genes are given as human symbols even where the study used another organism, and not in the table's order.

Column: Data_Sheet_1.docx-1-UR
Caption: Microarray (HCol-Ade180Sur-07), which contained CRC tissues from 89 patients and the corresponding adjacent tissues (**Table S4**)  Click here for additional data file
Genes (14): IFNL1 TP53 HNF4A EIF2AK3 MYC ERBB2 ALDH2 TNF ESR1 KRAS UCP1 TGFB1 IFNG ATF4
